Paper: PMC10636720
Gene lists read by software from the paper's tables and supplementary files (Rummagene). Names were converted to human gene symbols, whatever the organism studied; row order is not kept.

Column: or-50-06-08655.nxml--Symbol
Caption: transcription factors as master regulators (MRs) that control the CCI signature (Fig. 2A and **Table I**)  List of 28 MRs that control the CCI signatureE2F8EZH2MYBL2CBFBCENPFFOXM1RUVBL1DNMT1NSD2HMGB2MYBKNTC1HMGB3PHF1FOXA2PTTG1MYBL1BRIP1POLR3GCD3EAPRUVBL2SMAD3E2F1RNF138TFDP1YWHAHPA2G4MNX1
Genes (28): MYBL2, E2F8, RUVBL1, MNX1, YWHAH, PTTG1, DNMT1, CENPF, SMAD3, EZH2, HMGB2, MYBL1, HMGB3, E2F1, BRIP1, PA2G4, MYB, RUVBL2, NSD2, POLR3G, KNTC1, FOXA2, PHF1, POLR1G, CBFB, FOXM1, TFDP1, RNF138
